Gene lists read by software from the paper's tables and supplementary files (Rummagene). Names were converted to human gene symbols, whatever the organism studied; row order is not kept.

Genes (34): FRK, CHEK2, PRKD1, EPHA5, PLK3, PRKG2, ITK, PRKACA, TEC, PRKX, DCLK2, STK38L, PRKG1, EPHA4, PRKACG, RPS6KB2, PRKCD, DCLK1, AKT3, PRKCA, TXK, PIM1, EPHB1, CAMK2A, FLT1, EPHA2, CAMK4, EPHA3, RPS6KA5, PRKAA1, PSKH1, CAMK2D, PRKACB, CAMK2G
Column: mmc1.pdf-1-Kinase_Name

Genes (10): CAMK1, PLK1, AKT1, CAMK2B, CHEK2, PRKG1, PIM1, PRRT2, KDR, PRKD1
Column: mmc1.pdf-1-Kinase_Family

Genes (42): AKT3, EPHB2, EPHA2, ABL2, PRKCA, ERBB4, PLK3, FLT3, DCLK1, PIM1, MAP2K2, PRKACB, INSR, ERBB3, MAP2K1, PTK2, LTK, EGFR, KDR, RYK, PRKCB, INSRR, CSNK2A1, FLT1, CHUK, IGF1R, ZAP70, ERBB2, FYN, SRC, EPHA10, PTK6, GSK3B, FES, ALK, EPHA7, NTRK3, HCK, PRKAA1, CDK15, YES1, MERTK
Column: mmc1.pdf-2-Kinase_Name

Genes (31): SYK, CAMK2G, CAMK4, NTRK2, PRKG1, TXK, MST1R, STK38L, JAK3, ATR, TEC, RPS6KA5, BMX, PRKX, PRKD1, NTRK1, AXL, PRKACA, CAMK2D, BLK, LYN, FRK, ABL1, AKT2, FER, RPS6KB2, PSKH1, AKT1, CSF1R, CAMK2A, PRKG2
Column: mmc1.pdf-3-PRKCD

Paper: PMC12148404
